Gene lists read by software from the paper's tables and supplementary files (Rummagene). Names were converted to human gene symbols, whatever the organism studied; row order is not kept.

Genes (547): ABCA2, ABHD5, ABLIM2, ACADM, ACADSB, ACAT2, ACTR1B, ACVR2B, ADAMTS6, ADAMTSL4, ADM, ADM2, ADSS1, AEN, AGAP1, AIFM1, AKR1B1, AKT3, ALDOC, ANAPC7, ANKRD12, ANKZF1, ANO8, ANO9, AP4E1, AP5M1, ARHGAP29, ARHGEF37, ARNT, ARRDC3, ASIP, ASNSD1, ATG7, ATP2A3, BAIAP3, BCAM, BCAS2, BCORL1, BGN, BLOC1S2, BRD3, BTAF1, BTBD19, BTBD2, BTG1, C20orf203, C3orf18, C9orf72, CA9, CACNB3, CADM4, CASC3, CASP3, CASP8, CBFA2T2, CBX7, CCDC88B, CCL2, CCL20, CCN1, CCNE1, CCNI, CD163L1, CDC45, CDH12, CDK18, CDK19, CDK6, CDKN1B, CELA2B, CELSR2, CENATAC, CEP68, CGN, CHCHD7, CIB2, CLCNKB, CLDN1, CLDND1, CLIC3, CLK1, CLP1, CLUH, CNNM4, COG1, COL11A2, COL12A1, COL8A2, COMMD5, COPS9, COXFA4L2, CPA4, CPED1, CPNE1, CPPED1, CRABP2, CREB5, CRTAP, CRY2, CSNK1G1, CSRP2, CXCL1, CXCL16, CXCL2, CXCL8, DBP, DCAF13, DCPH1, DCST2, DCUN1D5, DENR, DEPP1, DHCR24, DHDH, DHRS13, DKK1, DLD, DNAJB2, DNAJC4, DNM1, DOCK10, DOCK4, DOK3, DPF3, DRAM2, DTNB, DUSP1, DYNC2I1, DYNLT4, DZIP1, EBF4, ECHDC1, EEF2, EFEMP2, EFNA1, EFR3A, EGLN3, EIF3F, EIF4A2, EIF4E3, ELOC, ELP6, EML2, ENC1, ENO2, ENPP1, ENY2, EPHB2, EPHX1, EPPK1, ERBB3, EREG, ESYT2, ETF1, EZH1, FAAH, FAHD1, FAM131C, FAM169A, FAM193B, FBLN7, FERRY3, FGF17, FHL3, FJX1, FMN1, FN3K, FOS, FOXD2, FOXJ2, FOXO6, FRMD6, FRS3, FSTL3, GAB1, GALNT7, GARNL3, GARRE1, GATAD2B, GDAP1, GDI1, GDPD3, GDPD5, GIPC3, GKAP1, GLIS2, GNG11, GPR157, GPR39, GPRIN2, GRB7, GRHL3, GSN, GTF3C6, GTPBP1, H1-0, H6PD, HAPLN2, HAUS1, HCFC1R1, HDAC5, HELLS, HERC3, HES4, HID1, HIGD1A, HIPK3, HYAL3, IFI35, IFITM10, IGF2BP3, IGIP, IKBKE, IL3RA, IL6, IL7R, IQSEC1, IRS2, ITGB4, JADE1, KBTBD8, KDM4B, KDM6B, KDM7A, KIAA0040, KLC3, KLF11, KLHL24, KLHL28, KLHL29, KMT5C, KRT17, LAMB2, LAP3, LCA5, LIMCH1, LIMS2, LPGAT1, LRP2BP, LRRC75A, LRRC8D, LSM1, LTBP3, MANBA, MAP2K3, MAP3K2, MARK4, MAST1, MCTP1, MDM2, MEF2A, METTL26, MFSD2A, MIF, MMADHC, MMP11, MOV10, MPHOSPH6, MREG, MRM3, MRPL1, MRPL13, MRPL15, MRPL20, MRPL33, MRPL47, MRPS11, MRPS28, MSRB1, MT-CO3, MT-ND1, MT1F, MXD1, MXI1, MYD88, MYO15B, NACC2, NAV3, NCEH1, NCR3LG1, NDRG1, NDST1, NDUFAF1, NDUFAF8, NDUFB1, NDUFB3, NEBL, NEDD4L, NIPA2, NOD2, NOL3, NOP58, NOXA1, NPRL2, NQO1, NR1D1, NR4A1, NR4A2, NRG2, NRK, NSF, NUP42, OAF, OAS3, ODC1, OLFML2B, OTUD1, OXCT1, P2RX4, P4HA1, PAN2, PARP16, PATJ, PBDC1, PCIF1, PCOLCE, PCSK1N, PCSK7, PDE4A, PDGFA, PDGFB, PDGFRL, PDK3, PDK4, PDZD7, PER1, PER2, PFKFB4, PGF, PHC3, PHF1, PHF10, PHF2, PHF23, PHGDH, PIK3R3, PIM1, PITPNM3, PLCD1, PLK2, PLXND1, PMM2, PMP22, PNCK, PNPT1, POFUT4, POLR3B, POLR3G, POP1, POU6F1, PPDPF, PPFIA4, PPIF, PPM1M, PPP1R13L, PPP1R3G, PRAF2, PRELID2, PRKAR1B, PRMT6, PRX, PSAT1, PSMA3, PSME3, PSMG1, PTGDS, PTGES, PTRH2, PTX3, PUS1, PYCR3, R3HDM2, RAB20, RAB3A, RAD23A, RAI1, RALGDS, RARA, RBM24, REM2, REXO2, RGL3, RGS20, RHOT1, RLF, RNASET2, RPA3, RPL10, RPL11, RPL13, RPL14, RPL18, RPL19, RPL23, RPL28, RPL3, RPL32, RPL36, RPL8, RPLP1, RPLP2, RPS11, RPS12, RPS27, RPS3, RPS4X, RPS8, RPUSD1, RRS1, RUSF1, SAMD14, SAMHD1, SAXO4, SCAPER, SEC22B, SEMA3A, SEMA3G, SEMA4A, SENP7, SERGEF, SERPINB7, SERPINB8, SERPING1, SERTAD2, SFXN2, SH3TC2, SIK1, SLC16A14, SLC1A4, SLC25A13, SLC25A20, SLC27A1, SLC2A6, SLC38A2, SLC44A2, SLC6A8, SLC7A11, SLFN12, SNRPG, SNTA1, SNX11, SOAT1, SP1, SPICE1, SRPX2, SRSF6, ST3GAL3, STON1-GTF2A1L, STXBP1, SULF2, TAF13, TAGLN, TAMALIN, TBX6, TCEA3, TESK1, TESK2, TFAP4, TFDP1, TFRC, TGFA, TGM4, THRA, TIGAR, TIMM10, TIMM23, TIPARP, TLCD3B, TLE2, TM2D2, TMEM107, TMEM134, TMEM165, TMEM70, TMEM8B, TMX3, TNFSF12, TNS2, TNXB, TOMM40L, TOR1A, TPP1, TPPP, TPT1, TRAF6, TRIM14, TRIM38, TRMT10C, TRMT2B, TRMT6, TRNP1, TSC22D3, TSFM, TSLIG3C, TSNARE1, TSSK3, TTBK2, TTC21A, TXNDC9, TXNRD1, UBXN7, UMPS, URB2, UROD, USP18, UTP4, VEGFA, VEGFB, VGLL4, VLDLR, VNN1, VPS37D, WASF2, WASHC5, WDR4, WDR43, WDR86, WNT5B, WNT7B, YARS2, YPEL1, ZBTB10, ZBTB34, ZBTB4, ZBTB42, ZC3H12C, ZC3H6, ZDHHC1, ZDHHC16, ZDHHC6, ZFP62, ZKSCAN8, ZMPSTE24, ZMYM4, ZNF12, ZNF250, ZNF333, ZNF385C, ZNF395, ZNF404, ZNF436, ZNF441, ZNF529, ZNF554, ZNF592, ZNF862, ZXDC
Column: sph003172306sd6.xlsx-Sheet1-HBMEC; sph003172306sd6.xlsx-Sheet1-hCMEC_D3

Paper: PMC5480033
